Paper: PMC12333171
Source: Rummagene, which extracts columns of genes from supplementary tables. Genes are given as human symbols even where the study used another organism, and not in the table's order.

Column: 13287_2025_4534_MOESM5_ESM.docx-0-Unnamed_0
Genes (23): ANPEP BST2 CCR4 CD274 CD34 CD47 CD55 CD59 CDCP1 DPP4 ICAM1 IDO1 ITGA1 ITGA5 ITGB3 NECTIN2 NT5E PDCD1LG2 PTGS2 PTPRC PVR THY1 TNFRSF1B

Column: 13287_2025_4534_MOESM5_ESM.docx-1-Gene
Genes (22): CCL11 CCL2 CCL8 CD74 CILP CXCL10 CXCL11 CXCL9 DPP4 HLA-DRA ICAM1 IDO1 IL6 LGALS1 PDCD1LG2 PTGS2 TGFB1 TNFAIP3 TNFRSF11B TNIP1 TNIP3 ZC3H12A
